Paper: PMC9377275
Gene lists read by software from the paper's tables and supplementary files (Rummagene). Names were converted to human gene symbols, whatever the organism studied; row order is not kept.

Column: Table1.XLSX-1209_DPTSGs-AAK1
Caption: Click here for additional data file
Genes (1153): AANAT, ABCA1, ABCA3, ABCA5, ABCB1, ABCB11, ABCB4, ABCB5, ABCB6, ABCC1, ABCC10, ABCC2, ABCC3, ABCC4, ABCC5, ABCC9, ABCG1, ABCG2, ABL1, ABL2, ACAT1, ACE, ACE2, ACHE, ACKR1, ACP1, ACP5, ACTC1, ACTN2, ACVR1, ACVR1B, ACY1, ADA, ADAMTS4, ADH1C, ADK, ADM, ADORA1, ADORA2A, ADRA1A, ADRA1B, ADRA2A, ADRA2B, ADRA2C, ADRB2, AFP, AGO1, AGT, AGTR1, AHCY, AHR, AIDA, AK4, AKR1C1, AKR1D1, AKT1, ALB, ALDH1A1, ALDH3A1, ALK, ALKBH2, ALKBH3, ALOX12, ALOX15, ALOX15B, ALOX5, ALPG, ALPL, ANGPT1, ANGPT2, ANPEP, ANXA1, ANXA11, AOC1, AOX1, APAF1, APEX1, APOA5, APOB, APOBEC2, APOC1, APOC3, APOE, APP, AQP4, AR, ARHGEF4, ARMS2, ARNT, ASIC3, ASMT, ASPH, ASS1, ATAD5, ATF5, ATG5, ATIC, ATM, ATP1A1, ATP5F1A, ATP5F1B, ATP5F1C, AXL, B4GALT2, BAD, BAX, BBOX1, BCHE, BCL2, BCL2L11, BDKRB1, BDNF, BECN1, BIRC5, BLK, BLVRB, BMP2K, BMP5, BMP7, BMPR1B, BMPR2, BMX, BRAF, BRCA1, BRD4, BTK, C1QA, C1QB, C1QC, C3, C5, C5orf22, CA1, CA2, CA3, CACNA1G, CACNA1H, CALCA, CALM1, CALR, CAMK1D, CAMK2A, CAMK2D, CAMKK2, CAPN10, CARD16, CARTPT, CASK, CASP1, CASP3, CASP7, CASP8, CASP9, CBR1, CBR3, CBX1, CCK, CCL17, CCL2, CCL21, CCL3, CCL4, CCN2, CCND1, CCR2, CCR5, CCT3, CD38, CD40, CD58, CD80, CD86, CDA, CDH11, CDH17, CDK1, CDK16, CDK2, CDK4, CDK6, CDO1, CEBPB, CEL, CEP68, CES1, CETP, CFH, CFLAR, CFTR, CHAT, CHEK1, CHEK2, CHIA, CHKA, CHRM1, CHRM2, CHRM3, CHRM4, CHRM5, CHRNA2, CHRNA3, CHRNA4, CHRNA5, CHRNA7, CHRNB1, CHRNB4, CHST1, CHUK, CILK1, CLDN16, CMPK1, CNOT1, CNR1, CNR2, COL18A1, COL26A1, COMT, COQ2, CP, CR1, CREBBP, CRHR1, CRISPLD2, CRLF2, CRP, CRTC2, CRYZ, CSF1R, CSF3, CSF3R, CSK, CSNK2A1, CSNK2B, CST3, CTDSP1, CTH, CTLA4, CTNNB1, CTSA, CTSL, CTSS, CXCL10, CXCL12, CXCL13, CXCL8, CXCR2, CXCR4, CYB5R3, CYBA, CYCS, CYP11B1, CYP11B2, CYP17A1, CYP19A1, CYP1A2, CYP24A1, CYP27B1, CYP2A6, CYP2B6, CYP2C18, CYP2C19, CYP2C8, CYP2C9, CYP2D6, CYP2E1, CYP2F1, CYP2J2, CYP2R1, CYP3A4, CYP3A43, CYP3A5, CYP3A7, CYP4A11, CYP4F11, CYP4F2, CYP4X1, CYP8B1, CYSLTR1, DAPK1, DAPK2, DAPK3, DBH, DCLK1, DCLK2, DCLK3, DDAH1, DDC, DDHD1, DDIT3, DDR1, DDR2, DDX20, DEFA1, DHFR, DHODH, DISP1, DNAAF9, DNMT3A, DOK5, DOP1B, DPEP1, DPYD, DRD1, DRD2, DRD3, DRD4, DRD5, DROSHA, DSE, DTNBP1, DUX1, DYRK1A, DYRK1B, EDN1, EDNRA, EGFR, EGLN1, EGLN2, EGLN3, EHMT2, EIF2AK1, EIF2AK2, EIF2AK4, EIF3F, EIF4E, EIF4EBP1, EMSY, ENOSF1, EPAS1, EPHA1, EPHA2, EPHA3, EPHA4, EPHA5, EPHA6, EPHA7, EPHA8, EPHB1, EPHB2, EPHB4, EPHB6, EPHX1, EPM2A, EPO, EPX, ERAP1, ERBB2, ERBB4, ERCC1, ERCC2, ERCC5, ERICH3, ERN1, ESR1, ESR2, EYA4, F10, F11, F12, F13A1, F2, F2R, F2RL1, F3, F5, F7, F9, FAAH, FABP1, FABP2, FAS, FBXO21, FCER1G, FCGR1A, FCGR2A, FCGR2B, FCGR2C, FCGR3A, FCGR3B, FEN1, FER, FES, FGF2, FGFBP2, FGFR1, FGFR2, FGFR3, FGFR4, FGR, FHIT, FKBP1A, FKBP5, FLT1, FLT3, FLT4, FMO1, FMO2, FMO3, FOLR1, FOXO1, FOXP3, FPGS, FRK, FSIP1, FTO, FYN, FZD4, G6PD, GABRA6, GABRP, GABRQ, GAK, GAL, GALNT17, GAPVD1, GATA3, GATA4, GATM, GC, GCLC, GCLM, GDNF, GEMIN4, GFAP, GGCX, GGH, GGT1, GLDC, GLRA1, GLRA2, GLRA3, GLRB, GLS, GLUL, GMNN, GNB3, GNL3, GNRHR, GOT1, GOT2, GP1BA, GP6, GPER1, GPR12, GPR18, GPR55, GPT, GPX1, GRIA3, GRIK4, GRIN1, GRIN2A, GRIN2B, GRIN2D, GRIN3A, GRK4, GRK5, GSK3A, GSK3B, GSR, GSS, GSTA1, GSTM1, GSTM3, GSTP1, GSTT1, GUCY1A2, H2AX, HAS3, HCK, HDAC2, HEMK2, HES6, HFE, HGF, HIBCH, HINT1, HIPK2, HIPK3, HLA-A, HLA-B, HLA-C, HLA-DPB1, HLA-DQA1, HLA-DQB1, HLA-DRA, HLA-DRB1, HLA-DRB5, HLA-E, HLA-G, HMGB1, HMGCR, HMMR, HNF4A, HNMT, HOXA10, HPGD, HPSE, HPX, HRH1, HRH2, HRH4, HSD11B1, HSD11B2, HSD17B10, HSP90AA1, HSP90AB1, HSPA2, HSPA8, HTR1A, HTR1B, HTR1D, HTR1E, HTR1F, HTR2A, HTR2B, HTR2C, HTR3A, HTR3B, HTR3C, HTR3D, HTR3E, HTR4, HTR6, HTR7, HTT, HYAL2, ICAM1, ICMT, IDH1, IDO1, IFIT1, IFNAR1, IFNAR2, IFNG, IFNL3, IFNL4, IGFBP1, IKBKB, IKBKE, IKZF3, IL10, IL11, IL12A, IL12B, IL13, IL17A, IL17F, IL18, IL1A, IL1B, IL1R1, IL1RN, IL2, IL21R, IL22, IL23R, IL27, IL2RA, IL2RB, IL3, IL4, IL5, IL6, IL6R, IL7R, IMPDH1, IMPDH2, INHBA, INSR, INSRR, IRAK1, IRAK3, IRAK4, IRF6, IRS1, IRS2, ISL1, ITGA2, ITGA2B, ITGA5, ITGAL, ITGAM, ITGB2, ITGB3, ITK, ITPA, IVL, JAG1, JAK1, JAK2, JAK3, JUN, JUNB, KAT2A, KCNH2, KCNH7, KCNJ11, KCNQ1, KDM4A, KDM5D, KDR, KHSRP, KIF6, KIRREL2, KIT, KLC3, KLK1, KLRC1, KLRD1, KLRK1, KRAS, KRT19, LATS1, LCK, LCN2, LDLR, LEP, LEPR, LIF, LIG3, LIMK1, LIMK2, LIPC, LPA, LRP1, LRP2, LRRC15, LRRK2, LTA, LTA4H, LTB4R, LTC4S, LTK, LYN, MACO1, MAOA, MAOB, MAP2, MAP2K3, MAP2K5, MAP2K6, MAP3K20, MAP4K1, MAP4K3, MAPK10, MAPK13, MAPK14, MAPK15, MAPK4, MAPK7, MAPK8, MAPK9, MAPT, MBP, MC2R, MC4R, MCHR1, MCL1, MDGA2, ME3, MED1, MELK, MET, MGAT4A, MGMT, MIA3, MICB, MKNK2, MLNR, MMP1, MMP2, MMP7, MMP8, MPL, MPO, MRS2, MST1R, MT-ATP6, MT-ND1, MT1F, MTHFR, MTNR1A, MTNR1B, MTOR, MTR, MYC, MYD88, MYH6, MYLK, MYLK3, NAT1, NAT2, NCF4, NEDD4, NEU1, NEU2, NEU3, NFATC1, NFATC2, NFE2L2, NFKB1, NFKBIA, NLRP3, NME1, NME2, NOD2, NOS1, NOS2, NOS3, NOTCH1, NOX4, NPC1, NPHS1, NPPC, NPSR1, NQO1, NQO2, NR0B1, NR0B2, NR1I2, NR1I3, NR2E3, NR3C1, NR3C2, NR5A1, NR5A2, NRG1, NT5C2, NTF3, NTRK1, NTRK2, NTRK3, OAS1, OASL, ODC1, OGFOD1, OGFOD2, OPRD1, OPRK1, OPRM1, OR10P1, ORM1, OXSR1, P2RY1, P2RY12, P3H1, P3H2, P3H3, P4HA1, P4HTM, PADI4, PAFAH1B2, PAK1, PAK2, PAK3, PAK4, PAM, PANX1, PAX8, PBRM1, PC, PCNA, PDE10A, PDE1A, PDE1B, PDE1C, PDE2A, PDE3A, PDE3B, PDE4A, PDE4B, PDE4C, PDE4D, PDE5A, PDE6A, PDE6B, PDE6C, PDE6D, PDE6G, PDE6H, PDE7A, PDE7B, PDE8A, PDE8B, PDE9A, PDGFRA, PDGFRB, PDLIM5, PDPK1, PEAR1, PGR, PHYH, PIK3C2G, PIK3CA, PIK3CD, PIK3CG, PIK3R2, PIM1, PIM3, PIP4K2B, PIP4K2C, PKM, PKN1, PLA2G4A, PLAU, PLAUR, PLCG1, PLEKHN1, PLK1, PLK2, PLK3, PLOD1, PLOD2, PLOD3, PLTP, PNPLA3, POLG, POLH, POLI, POLK, POLR1G, PON1, POR, PPARA, PPARG, PPP1R13L, PPP3CA, PRKAA1, PRKAA2, PRKAB1, PRKAB2, PRKACA, PRKACB, PRKAG1, PRKAG2, PRKAG3, PRKCA, PRKCD, PRKCE, PRKCG, PRKCI, PRKCQ, PRKD1, PRKDC, PRSS1, PSMB1, PSMB5, PTEN, PTGDR, PTGER1, PTGER2, PTGER3, PTGER4, PTGES, PTGIR, PTGIS, PTGS1, PTGS2, PTH, PTH1R, PTK2, PTK2B, PTK6, PTMA, PTPN2, PTPN22, PTPRC, RAB9A, RAC2, RAD52, RAF1, RALBP1, RAPGEF3, RAPGEF4, RAPGEF5, RARA, RB1, RBX1, RCAN1, RCE1, RECQL, REEP5, REL, RELA, RET, REV3L, RFK, RGS5, RHOA, RIOK1, RIOK2, RIOK3, RIPK1, RIPK2, RIPK4, ROCK2, RORA, RORB, RORC, ROS1, RPP30, RPS19, RPS6KA1, RPS6KA3, RPS6KA6, RRM2B, RSRP1, RUVBL2, RYR1, RYR2, S100A10, S100A11, SAG, SBK1, SBK3, SCAP, SCARB1, SCD, SDHB, SDS, SERPINA1, SERPINA6, SERPINA7, SERPINE1, SERPING1, SF3B3, SFTPA1, SGK3, SH2B1, SH2B3, SH3BP2, SHBG, SHMT1, SI, SIGMAR1, SIK1, SIK2, SIK3, SIRT1, SIRT5, SLC10A1, SLC10A2, SLC15A1, SLC15A2, SLC16A1, SLC16A10, SLC16A7, SLC18A2, SLC19A1, SLC22A1, SLC22A11, SLC22A12, SLC22A2, SLC22A3, SLC22A4, SLC22A5, SLC22A6, SLC22A7, SLC22A8, SLC28A2, SLC28A3, SLC29A1, SLC29A3, SLC29A4, SLC2A1, SLC2A4, SLC2A9, SLC30A9, SLC41A1, SLC41A3, SLC47A1, SLC47A2, SLC5A1, SLC5A2, SLC5A4, SLC6A12, SLC6A2, SLC6A3, SLC6A4, SLC6A5, SLC7A11, SLC7A5, SLCO1A2, SLCO1B1, SLCO1B3, SLCO1C1, SLCO2B1, SLCO3A1, SLCO4A1, SLCO4C1, SLPI, SMAD2, SMAD3, SMN1, SMN2, SMPD1, SNCA, SOAT1, SOCS3, SOD1, SORCS2, SPIDR, SPP1, SRC, SRD5A2, SRI, STAT1, STAT2, STAT3, STAT4, STAT5A, STK16, STK17B, STK24, STK26, STK39, STX4, SUMO1, SUMO4, SYK, TAC1, TANK, TAPBP, TARDBP, TBK1, TBXA2R, TBXAS1, TCF7L2, TCL1A, TDO2, TDP1, TEAD1, TEC, TEK, TF, TFAP2A, TFPI, TG, TGFB1, TGFBR1, TGFBR2, TGFBR3, TGM2, TH, THBD, THBS1, THRA, THRB, THRSP, TIE1, TJP1, TLR3, TLR4, TLR7, TLR9, TMLHE, TMPRSS2, TNF, TNFAIP3, TNFAIP6, TNFRSF11A, TNFRSF1A, TNFRSF1B, TNFSF10, TNFSF13B, TNNT2, TNRC6A, TNRC6B, TOLLIP, TOMM40, TOP2A, TP53, TPH2, TPM3, TPMT, TRAF1, TRAF3IP2, TRPA1, TRPC5, TRPM6, TRPM7, TRPV1, TRPV4, TSC1, TSC22D3, TSG101, TSHR, TUB, TUBA1B, TUBA1C, TUBA3C, TUBA3D, TUBA3E, TUBA4A, TUBB, TUBB1, TUBB2A, TUBB2B, TUBB3, TUBB4A, TUBB6, TUBB8, TUT7, TXK, TXN, TXNRD1, TYK2, TYMP, TYMS, UBA1, UBR1, UGT1A1, UGT1A10, UGT1A3, UGT1A4, UGT1A6, UGT1A7, UGT1A8, UGT1A9, UGT2A1, UGT2B15, UGT2B17, UGT2B4, UGT2B7, UGT3A1, ULK3, UMOD, USP1, VCAM1, VDAC1, VDR, VEGFA, VEGFB, VEGFC, VHL, VIP, VKORC1, VKORC1L1, VWF, WEE1, XDH, XPO5, XRCC1, YARS1, YES1, ZAP70, ZBTB22, ZMAT4, ZNF215, ZNF697, ZNF816, ZSCAN25

Column: Table1.XLSX-445_DILI_targets-Gene_Symbol
Caption: Click here for additional data file
Genes (294): AASS, ABCB1, ABCC1, ABCC2, ABI1, ACOX3, ACSL1, ACTB, ACTN4, ACTR3, ADAM8, ADIPOQ, AGT, AHR, AIFM1, AKR1A1, ALB, ALDH1L2, ALDH9A1, ALDOB, AMBP, ANXA2, ANXA6, APOA1, APOE, APOH, ARG1, ARNT, ATG5, ATOH8, ATP6V1D, BAX, BDH1, BDKRB2, BLVRB, BPNT1, BRD4, BTD, C3, CA3, CADPS2, CANX, CAP1, CAT, CCDC80, CCL2, CCR2, CCT3, CCT5, CDC25B, CDS1, CELA1, CFAP20, CFH, CHRM3, CKB, CLU, COL14A1, COL3A1, COQ9, CP, CPS1, CRP, CSF3, CTNNB1, CTSE, CXCL1, CXCL10, CYP1A1, CYP1A2, CYP1B1, CYP2A6, CYP2B6, CYP2C19, CYP2C9, CYP2E1, CYP3A4, CYP8B1, DBT, DDB1, DGAT2, DHFR, DHRS7, DLAT, DNAJB9, DNAJC12, DSC2, E2F1, ECHDC1, ECHS1, EDEM1, EIF2AK1, EIF4EBP2, ENO1, EPHX1, ERLEC1, ERN1, F2RL3, F3, FADS1, FADS2, FASN, FCMR, FGA, FLT1, FMO3, GADD45A, GANAB, GC, GCLC, GCLM, GDA, GDI1, GGH, GLUD1, GOT1, GPD1, GPT, GRK4, GSN, GSR, GSTA4, GSTM1, GSTM2, GSTM3, GSTM4, GSTO1, GSTP1, GSTT1, HACL1, HADHA, HAO2, HAVCR1, HLA-A, HLA-B, HLA-DQB1, HLA-DRB1, HMGB1, HMOX1, HPD, HPRT1, HPX, HRH2, HSPA5, IDO2, IFNA2, IFNG, IGF1, IL11, IL17A, IL18, IL1A, IL1B, IL1R2, IL22, IL4, IL6, IMMT, IRAK1, ITPR1, JUND, KNG1, KRT18, KRT8, LAP3, LBP, LCN2, LGALS3, LRAT, LTB4R, LTF, MAP1LC3B, MAP3K5, MAT1A, MCCC1, MDH1, ME1, MED1, MMP2, MMP9, MST1, MST1R, MTHFR, MTPN, NAT2, NDUFS3, NFATC4, NFE2L2, NFXL1, NME2, NOTCH1, NOX4, NR0B2, NR1H3, NR1H4, NR1I2, NR1I3, NR2F2, NR5A2, NREP, NUS1, OCIAD1, OGDH, P4HB, PAH, PAN2, PANX1, PARK7, PC, PCOLCE, PCYT1A, PDK4, PDLIM5, PEX11A, PGM1, PLAT, PLG, PLS3, PNP, PNRC1, POLG, POLR2G, PON1, PPARA, PPTC7, PRKCD, PRKDC, PTF1A, PTGES2, PTGS2, PUM1, PYGL, PZP, RASA1, RBP1, RDH13, REEP5, RGN, RIPK3, S100A11, SELENBP1, SEMA3A, SEMA4A, SENP2, SERPINA6, SERPING1, SESN2, SGF29, SHC1, SLC10A7, SLC13A4, SLC22A8, SLC25A29, SLCO1B1, SLPI, SNX18, SOD1, SOD2, SOD3, SORD, SORL1, SPIN2A, SPP1, SRP72, SULT1C3, SULT1E1, SULT2B1, SUOX, TAGLN2, TALDO1, TBXA2R, TCTN1, TF, TGFBR1, THPO, TLR5, TMED7, TMEM117, TMEM164, TMEM38B, TNF, TTR, TUBA1A, TUBB4B, UBA5, UGT1A9, UNC93B1, USP5, VEGFA, VIM, VWF, WASL, XYLB, ZDHHC23

Column: Table1.XLSX-110_shared_targets-ABCB1
Caption: Click here for additional data file
Genes (107): ABCC1, ABCC2, AGT, AHR, ALB, APOE, ARNT, ATG5, BAX, BLVRB, BRD4, C3, CA3, CCL2, CCR2, CCT3, CFH, CHRM3, CP, CRP, CSF3, CTNNB1, CXCL10, CYP1A2, CYP2A6, CYP2B6, CYP2C19, CYP2C9, CYP2E1, CYP3A4, CYP8B1, DHFR, EIF2AK1, EPHX1, ERN1, F3, FLT1, FMO3, GC, GCLC, GCLM, GGH, GOT1, GPT, GRK4, GSR, GSTM1, GSTM3, GSTP1, GSTT1, HLA-A, HLA-B, HLA-DQB1, HLA-DRB1, HMGB1, HPX, HRH2, IFNG, IL11, IL17A, IL18, IL1A, IL1B, IL22, IL4, IL6, IRAK1, LCN2, LTB4R, MED1, MMP2, MST1R, MTHFR, NAT2, NFE2L2, NME2, NOTCH1, NOX4, NR0B2, NR1I2, NR1I3, NR5A2, PANX1, PC, PDLIM5, POLG, PON1, PPARA, PRKCD, PRKDC, PTGS2, REEP5, S100A11, SERPINA6, SERPING1, SLC22A8, SLCO1B1, SLPI, SOD1, SPP1, TBXA2R, TF, TGFBR1, TNF, UGT1A9, VEGFA, VWF
